Source: Rummagene, which extracts columns of genes from supplementary tables. Genes are given as human symbols even where the study used another organism, and not in the table's order.

Genes (8): IRF7, JUN, MAP2K2, MAP3K7, MAPK14, NFKBIA, RELA, TRAF6
Column: NIHMS2080922-supplement-Table_S1.pdf-0-Knockout

Genes (11): CXCL2, EGFR, EGR1, ICAM1, IDO1, JUN, MMP1, RELA, TP53, VEGFA, YAP1
Column: NIHMS2080922-supplement-Table_S1.pdf-0-Affected

Genes (35): CD14, CHUK, IKBKB, IRAK1, IRAK4, IRF3, IRF5, IRF7, JUN, LBP, LY96, MAP2K1, MAP2K2, MAP2K3, MAP2K4, MAP2K6, MAP2K7, MAP3K7, MAPK14, MYD88, NFKB1, NFKBIA, PELI1, PIK3CA, RELA, RIPK1, TAB1, TAB2, TBK1, TICAM1, TIRAP, TLR4, TRADD, TRAF6, TRAM1
Column: NIHMS2080922-supplement-Table_S2.xlsx-S2A_gRNAs_THP1_and_tissue-Target; NIHMS2080922-supplement-Table_S2.xlsx-S2C_Encoding_library_THP1-Encoding_probe

Paper: PMC12135205
